Source: Rummagene, which extracts columns of genes from supplementary tables. Genes are given as human symbols even where the study used another organism, and not in the table's order.

Genes (1135): CUL4B, METTL23, NCOA1, HTRA3, SF3B4, SPICE1, GNB4, RAD1, WEE1, EMC9, KCNQ1, EFNA5, COQ2, GLI2, SLC44A1, CDH11, VMA21, PHC2, APIP, PIGS, CLMP, TSPAN11, TMEM126A, TENT4B, HIGD2A, CTTNBP2NL, LRRK1, MLF1, NUTF2, VAV2, ZHX1, HSD17B10, MOB3B, DOCK7, SAMD12, ATP5MJ, EBF2, NDUFS3, PCBP1, KRCC1, IFI35, AEBP1, FBXO21, MMP14, TUSC2, PIR, CADM3, GPC6, APPL2, SLC7A8, NDUFB3, PPP1R12A, PCCB, MYO15A, CEP43, DUSP6, FKBP9, HOXA10, VPS29, MON2, MEDAG, DZIP1, ERP44, UBE2V2, ZNF521, VAV3, RNF185, PAMR1, TXNDC5, RASSF2, ASH2L, DPYSL2, OSBPL10, SDK1, POPDC2, PPP1R13B, IDS, MAPKAPK5, CXCL16, SLC7A2, BMP5, ERICH1, VBP1, DACT1, NENF, TUBA1A, DENR, DDN, SNRPA1, TMEM131, CGGBP1, EDA, IFRD2, CHMP2B, MYPOP, NDUFA1, EFR3A, DAB2, ARL5A, NDUFV3, THAP6, BICD1, PCCA, CAPZB, AUTS2, GLT8D2, CDR2L, KIAA1614, TFB2M, ITFG1, TRMT1L, APBA1, SACS, CHMP5, ZCRB1, PPP6C, ABI3BP, RNF170, IFT27, PGK1, DEGS1, FSTL1, PPP2R2D, TMEM45A, S100A11, DIPK1A, DOK1, MROH1, NUDCD3, ZNRF2, TP53RK, TCF7L2, ANGPT4, LYPD6, COL5A2, APOBEC2, APLP2, PDGFRL, CLN5, ZNF41, EMC2, MTR, RUSC2, GEM, RHOBTB2, RNF5, CCNC, TMEM126B, GNG12, FST, PLPP3, RNF7, LTBP1, AHCYL1, C7, GSN, ZDHHC2, PMP22, RNF11, PPAT, TCAF2, SLC9A9, HMGA1, NMT2, DMAC2L, UXT, AKR1B1, NDUFB4, MYOM3, COL6A3, RBM15, MTMR7, FYN, THBS2, SLC16A3, INKA1, LRP1, CDIP1, KIAA0319L, CARD6, MAPK6, PHTF2, RMDN2, PLN, FAM13A, YWHAQ, UIMC1, NXN, TPM1, MRPL16, PRUNE2, REPS1, MRPS15, MKKS, L3MBTL2, SCN7A, UCP3, SMOC2, ZFHX4, ALPL, NDUFA8, GPATCH2, BTG1, PPTC7, SPR, CDC26, RWDD3, MARVELD1, TPI1, SMG6, SESN3, APBB1IP, ALDH5A1, NCAM1, FGFR1, PCOLCE, FKBP7, VWA5A, LRRC28, FGL2, ISCA1, SNTB2, MMP23B, BTBD6, COL8A2, THUMPD1, MFF, RNF166, GGCX, DDX1, GRSF1, DHRS7C, MB21D2, IER3IP1, SLC22A15, ARL6IP1, LAGE3, RNF122, CD82, ACKR2, PPME1, PRRC2C, GREM2, PHOSPHO2, AMPD3, PDCD2L, CDC42EP4, RIOK1, KCNMA1, DCN, NDUFB5, WNT5A, ADAMTS8, TMEM47, NHLRC3, WIPF1, THOC7, HIKESHI, RNF41, PGM5, PLSCR4, PFKL, ACSM3, TMEM135, HRAS, COL6A6, BTBD3, FAM217B, NLGN3, CLIC1, ACE, COL5A1, HJV, PKM, HIF1A, TRIAP1, MBLAC2, SERPING1, FAM171A1, SOX6, SOX9, NME6, LMBR1L, QPCT, FAM184B, ASAP3, PAPSS2, DLG5, CDK9, NDUFB6, PWWP2A, PRXL2A, FBLN5, MFAP5, ALCAM, TRIM36, TGFBR2, ATP5PO, BANF1, SIK2, COLGALT2, VAT1, P3H4, HAX1, TGFBI, SNX16, HIBADH, LIN7A, ANKFY1, STYX, PODN, PRPF19, ST3GAL6, NELL2, PAOX, RESF1, THAP1, DPEP2NB, TNRC6A, NLGN2, PKDCC, SEMA3C, VPS45, MXRA8, SATB1, AHNAK2, LRRN4CL, SIRPA, CHMP4C, POLA1, NFE2L2, CFAP206, CCN2, ZFYVE19, L2HGDH, PI16, GHDC, EXT1, ARL10, MAP3K12, HRH1, ARMC2, KREMEN1, RDH14, CD248, EDF1, PHF5A, SIAE, CCDC8, RNF113A, SERPINF1, ECM1, PUM1, PCK2, PARP12, DHX36, CCDC50, NAMPT, PTP4A3, SLC38A2, PTPRE, CNTNAP4, NDUFAF4, CBX5, MRPS2, ACTR2, COPS9, KANK2, CHRDL1, C1RL, TEX9, MRPL47, TOMM5, CRP, PGAM2, TCF12, MLXIP, GSTO1, TPGS2, ARIH1, INTS6, SLC7A1, OLFML1, RAD17, NLRP3, CREM, CLK3, SLC41A3, NAALADL2, GPR61, KLHL31, STRADB, KLF4, NT5C3A, ECE1, KCTD12, CALU, FBXW11, NID1, KDELR3, TMX1, IFNGR2, SAT1, LTBP3, SLC20A2, TMEM25, CMC1, CKS1B, GUCY2D, PMPCB, PXDC1, WASHC3, OSBPL9, SLIRP, CMTM3, SSBP1, HOGA1, GLO1, NAPEPLD, OPRD1, CTHRC1, HPS5, LVRN, EXOG, SLC4A2, CACYBP, PSPH, DSE, ABCA5, ATG3, NIM1K, ANAPC16, GRK3, HDDC2, PTP4A2, NOS1, NDUFS5, DYNLT1, BMP3, CELF4, ELL2, MYOZ2, PSD3, PROSER3, CREB3L2, LOX, CHRNB1, BICC1, LRRN1, MFAP4, XPO4, ZFP36L2, SDHAF3, BMPR2, AMZ2, OAT, PYCR2, ATF7IP, RPRD1A, HINT3, SLC7A5, TAF12, UST, MAPK1IP1L, DNAJC28, TMEM39A, ZNF326, AZIN1, CELSR1, GNG14, GLE1, LUM, SELENOW, NECTIN3, GABARAPL1, CMC2, GFPT2, IMMP1L, PYGL, COL14A1, GMDS, SLC2A9, TMEM26, MOCS2, NUP58, COL15A1, LOXL3, CNKSR2, ARHGAP42, RIDA, TPD52L1, MARCHF5, FAM32A, NPC2, ENAH, AMPD2, CHRD, CLIP3, CHST14, FAM124A, RIOK3, PFDN6, PPIF, ZYX, FBP2, CCL24, MAP4K4, CPXM1, FUCA2, KMT2A, MRPL43, HSBP1, TSR3, ITGB6, NDUFAF2, KCNN1, MAN1A1, RPS6KL1, ARL4A, NDUFB10, COMMD3, ITGA5, C3AR1, ACSL6, MRPS14, TLCD4, IGF1, CASTOR1, TAF11, POMGNT2, YIPF6, PFDN4, GPRC5B, POLR3K, RALGDS, SEPHS2, ARHGAP32, SLCO5A1, SLC50A1, ELOVL5, STX1A, LRMDA, GDF10, PPL, CCDC28A, TMSB10, SRPX2, NAV3, CFAP36, BPGM, SDHB, PABPC4, FGD1, TENT5A, RGS2, FLT1, THY1, RGL1, SSTR4, MICOS10, EPHB3, CD55, UBAC1, DDX39A, PDCD4, SMIM5, DPP8, LRRN2, THYN1, FNDC10, GALNT12, GPI, ENO3, SOS2, ST13, CPE, ATRNL1, GID8, SNED1, BRDT, HDDC3, EFCAB7, YTHDF1, TMEM143, ANGPTL1, SEC61A1, KCNMB2, PLXDC2, KIF6, UBR2, OST4, PLXNA3, YBEY, SLC25A19, SLC39A8, AFTPH, LHFPL6, LARP7, HECA, EIF2AK4, DYNLRB1, SLC1A4, DACT2, SLN, DAD1, GRAMD2B, DCAF12, LGALS1, COPG2, IKBIP, LMAN2, ARL8A, BTD, SMURF2, C1S, SGCG, ELN, GATAD2B, GPAT3, NUP214, VIPR2, DSEL, AFF1, RLIM, NUDT18, NDRG1, TEX30, PPP1R18, PLXNB2, COL12A1, ADAT2, HVCN1, PID1, NAA10, PTPRD, ACTR3, ERBIN, GAL3ST4, B4GALT5, EVC, C1QBP, SEC61G, STRIP2, ZC2HC1A, CREB5, ARHGAP23, PAIP2, HOXD8, FLRT2, ESRRB, LDHA, ARHGAP24, B3GNT9, DFFA, EFEMP1, ZNF639, COL1A1, TRAPPC6B, PKP2, GRAMD1C, MYOC, SNTB1, CDC16, TSHZ3, TMCC2, CCNJL, NAA20, ADAMTS16, KLHL2, GSDME, MRPL51, F2RL2, UBE2B, TBC1D2B, UNC5CL, DLG3, FMNL2, SERTAD4, TRAPPC11, CDK7, ABCA8, EIF2B1, KCTD20, PROX1, POLR2D, BNIP3L, ANXA1, C1R, NKAIN2, ANXA2, RNF24, ZNF32, BOC, PPP3CA, RINT1, UCKL1, ATP5F1E, SHOX2, PRRX2, RRBP1, ELF1, FAT1, COA3, USH1C, STON1, PWP1, PDGFRA, BMPR1A, LPAR1, USP22, ADAM33, UBE2G1, USP44, GXYLT2, HGSNAT, MLX, XTBD1, NCBP1, TMEM63A, POLB, TMEM236, GANC, NAPA, LCA5, NT5C2, IL32, MYO5A, TENT4A, LYRM2, SLIT3, PTPN14, CCDC141, ZNF574, ABT1, ZC3H15, SLC39A7, AIP, ARHGEF9, SRGAP3, MMGT1, MRC1, MBP, MBTPS1, MRPL52, USP9X, DENND3, PIGP, AURKAIP1, AIG1, ACOT7, SEC24D, MAST2, DBN1, LRIT3, TXNL4A, SEC61A2, PSME2, LSM5, GLI3, CHMP7, RER1, TIMP2, LHFPL2, MRPL27, MED7, TMEM208, FRMD6, SLC41A2, PC, TNFSF12, PFKM, FUBP1, VCAM1, GOLPH3L, PAIP1, USF2, NLK, PRKG1, KMT5A, SCAMP2, LRRC17, FSD1L, NME1, FBN1, IGFBP4, PSENEN, TUBB6, FAM171B, TAF13, PPID, TXN2, TMEM119, HSPA13, MAP1B, RYK, ST3GAL4, COL1A2, SERINC1, ANAPC13, NDUFA6, GLIS3, TTC39B, TGFB3, MCM9, VASH2, CINP, NDC1, DUSP19, DNAJC5B, RAB29, CXCL1, POP7, MAGED1, ACTN2, ADAMTS2, FUNDC1, ATP8B1, SLC35F4, FZD2, GPATCH8, COLEC12, NHSL1, DENND4C, CCDC90B, FXN, OSBP, PTGFRN, HEXIM2, PIGB, MMADHC, FAM114A1, CLIC4, FRRS1L, CRHR2, IL5, DDR2, DIAPH2, ATP11B, MTHFD1L, PRSS8, LAMC1, ENOX2, MLLT3, DNASE1L2, PLRG1, PTK7, BRF2, LSM3, YBX1, TMUB1, XPNPEP2, GAS1, AKAP12, TOMM7, ZBTB18, EMILIN2, POLR3E, BOLL, TSLIG1, TMBIM6, PGP, LAIR1, ZEB2, SMIM8, HDGFL3, PTGES, ADAMTSL2, ANGPTL2, PRRG1, ASCC1, MRPS25, PTPRS, STOML2, ACVR1, CHCHD7, SEMA4F, ITGA9, MYL1, SESTD1, SNAP29, SRC, F3, TMEM134, ZFTRAF1, LAMTOR5, EVI5, POLR3GL, YWHAZ, PARL, MRPL36, TECRL, SH3BGRL3, THAP4, FBXW8, ACSL3, SLC35F1, CPQ, CDC25C, FBLN1, SLC23A2, BGN, RIPOR3, HTRA1, BIN3, UBL5, RABGGTA, FN1, SUMO1, VGLL3, EPHA3, EPB41, MRC2, ANTXR1, NHSL3, IGSF3, AP2M1, FKBP1A, ITSN2, SAR1B, ERLIN1, SLC46A3, PDIA6, PHB1, TXNDC17, ADAMTS12, SS18L2, APH1A, PTPN13, CHPT1, SPATS2L, ZBTB44, S1PR2, SVEP1, MPZL1, ZBTB11, CYB561A3, DECR2, LGALSL, FNDC3B, P4HA3, ISLR, LSM12, MTARC1, MFAP2, CAPN3, MYL11, NOVA1, NAXE, SLC25A24, ABRAXAS1, ECM2, CHD6, CREB3L1, EMX2, DNAJA4, POU5F1, APLN, TTC39A, EMC4, PNMA8A, CRBN, TET3, CASQ2, RRM2B, DRG2, PTPRA, CISD3, SDC2, LITAF, RXRG, ZDHHC20, CIAO2A, NOTCH2, MZT1, LIF, DPH3, SS18L1, LAMTOR2, POM121C, RPS27L, OSGEPL1, PADI2, GNE, CLSTN1, FOXP1, S100A1, ACKR4, RTKN, PABIR1, ROBO1, DRAP1, CENPW, COL6A1, SNAI2, ARHGAP17, ASPH, HOMER1, CYRIB, FANCM, CTTNBP2, AGL, COA1, CACUL1, TMEM62, ZNHIT1, MRPL22, LRRC30, EXO5, THTPA, SCARA5, FUT8, USP38, ALKBH3, GPN3, ENTPD4, FNDC1, KPNA5, PDZD4, EXOSC3, PITX3, C1QTNF3, ASPN, WDR41, PANK4, HRCT1, CD44, SMARCC2, MARCHF2, MAMDC4, PEX10, MMRN1, ARHGEF40, THSD1, ADGRG2, SOWAHC, SEC31A, ARAP1, PAF1, DPYSL3, COIL, SNF8, MRPL23, ZMAT5, NKIRAS1, PELI1, LRIG3, RBPJ, CGN, MXRA7, NID2, DCAF10, TIAM2, HSCB, PDLIM7, COL16A1, MAD2L2, PCP4L1, SLC2A10, FTL, AK2, JDP2, ENPP6, EHBP1, GADL1, PGM1, SLC25A26, HSF2, MLF2, IAH1, MMP2, TGFBR3, GTF2IRD1, ENPP1, MAGED2, PRKX, FBXO48, SLC25A30, TMED5, LAPTM4A, PDE6A, AK4, MYH10, SNX3, EMP3, OCEL1, RPP30, AK1, CDC42EP5, RFC4, GGT5, TOMM34, DDO, B3GALT1, TMEM176B, ARHGAP1, ADAM12, RP9, PCYT1B, AP2S1, PDZRN3, CGNL1, PAM, TMEM117, NTRK2, TNFRSF9, JAZF1, UBE2E1, FAP, TNNC2, SLC25A39, HIVEP1, RGS14, UBXN1, PHKB, GRPR, TXNL1, RNF103, SKIC3, OLFML3, PDGFC, TEAD2, KIAA2013, VIM, TIMM8B, RPH3AL, UBE2D2, SIAH2, EGFR, PAICS, RWDD4, FBLN2, SNX2, TRUB2, FAM180B, MEMO1
Column: pone.0341655.s008.xlsx-Suppl_Table_2_DEG-Unnamed_1

Genes (224): KLHL41, S100A4, ACSL1, HMGB1, FMR1, HRC, UQCRFS1, MUSTN1, ATP1A2, CA3, EHBP1L1, MDH1, PHPT1, RPS10, MYH1, RPL36, ACYP2, EPHX1, SLC25A3, ETFDH, SGCA, NSFL1C, ACO2, OGN, ARPP19, MYOZ2, VAPB, PLEC, ANXA4, ELOF1, ACADM, CRKL, PVALB, SRL, FBLN5, HADHA, ANXA2, IGFN1, GYG1, ATP1B1, ATP5F1A, PRKACA, NDUFB7, ANXA1, LDB3, PDLIM5, DCN, TF, TMSB4X, GSTP1, SYNPO2, MACROD1, SMYD1, SGCD, FBN1, PDLIM3, TNNI3, NID1, MYG1, HSPG2, TMOD4, CRYAA, NDUFA2, RPL6, EIF4B, CCT4, TNNT2, EIF4H, MDH2, ADIPOQ, RPS14, PDIA3, PRELP, LUM, ATIC, MYBPC3, SIRT5, PRDX5, SYNM, TLN1, LAMB2, DYNLRB1, NNT, CORO6, ACTN2, GRB2, ABLIM1, MYBPH, PRDX1, AMPD1, MYL3, NDUFS6, GOT2, COX6C, HBB, MYL2, EPB41L2, LMNB1, CS, H2AZ1, FMOD, FHL3, BIN1, HIBADH, TNS1, MYL6B, NDUFC2, MECP2, PRKAR1A, SPTAN1, DPYSL2, CAVIN3, PADI2, MT-CYB, AK3, VDAC1, GOT1, HNRNPD, HRG, TRIM72, LMOD3, S100A11, PEBP1, DPYSL3, AAMDC, HADHB, SLC4A1, KLHL40, ATP2A1, RPL10A, AHNAK, CDH13, AKR1B1, H1-5, EML1, CMBL, TPM2, HSPA1A, MB, STBD1, ACTN3, CKMT2, H1-2, HP1BP3, NES, NEXN, COL6A3, HSPB3, HAGH, BAG3, NDRG2, MYOM3, FBP2, CHCHD3, OBSCN, ANP32B, RPL4, VDAC3, HP, CALD1, CFL2, RPL15, CAVIN1, ALB, MYOT, RYR1, FHL1, EIF4G1, DHDH, PDCD6IP, PTPA, CCT8, LGALS1, EEF1D, PACSIN3, CAVIN4, LDHA, NDUFA8, LDHB, TNNC1, PRDX6, HSPB1, DMD, SLC25A4, VIM, SPEG, SMTNL2, RPL14, CSRP3, FLNC, RPL7, ATP5PB, CALM3, MYPN, HNRNPUL1, TRDN, BPGM, MPI, GPX1, TLN2, VCL, MYL1, LAMB1, PLIN4, RAC1, PDLIM1, COL6A2, PHKB, ANXA5, LMCD1, CACNA2D1, TTN, RPS20, MYOZ1, TST, NEB, COL6A1, SYNPO, LAMC1, S100A1, MYO18A, BGN, FABP4, NDUFA1
Column: pone.0341655.s008.xlsx-Supplemental_Table_5_DEP-Unnamed_2

Paper: PMC12854428
